Gene lists read by software from the paper's tables and supplementary files (Rummagene). Names were converted to human gene symbols, whatever the organism studied; row order is not kept.

Genes (37): KIFC1, GINS2, CENPA, H3C15, SLC26A5, GTSE1, BIRC5, SPC24, FAM177B, STIL, PLAC8, PJVK, KNL1, MADCAM1, AURKB, NOS2, FCN2, LRRTM1, BRIP1, SPINT1, HJURP, CLSPN, LFNG, TMEM40, RRM2, RGCC, CNKSR3, SPC25, ESCO2, FOS, E2F1, CENPU, H2AC16, OR1N2, SKA1, TMPRSS6, RAD51AP1
Column: BMRI2017-2957941.nxml--Gene_symbol
Caption: Table 2 (fold change > 5) and the distinctly expressed mRNAs are summarized in **Table 3**  Differentially expressed protein-coding RNAs in HDFs (fold change > 3)FAM177BSLC26A5NOS2TMEM40PLAC8OR1N2MADCAM1SPINT1C13orf15DFNB59FOSTMPRSS6CNKSR3ESCO2FCN2RRM2BRIP1CLSPNHJURPCASC5HIST2H3ALFNGSPC25AURKBMLF1IPKIFC1STILLRRTM1HIST1H2ALGTSE1GINS2SKA1BIRC5CENPASPC24RAD51AP1E2F1

Paper: PMC5318640
